Gene lists read by software from the paper's tables and supplementary files (Rummagene). Names were converted to human gene symbols, whatever the organism studied; row order is not kept.

Genes (7): ACKR2 C2 C3 C4A C5 DIO2 MAB21L3
Column: fvets-11-1495109.nxml-Table_1-Subject

Paper: PMC11647959
